Paper: PMC5379515 (part 1 of 2)
Gene lists read by software from the paper's tables and supplementary files (Rummagene). Names were converted to human gene symbols, whatever the organism studied; row order is not kept.

Column: 13229_2017_133_MOESM2_ESM.xlsx-Table_S2-Unnamed_2
Caption: information. We studied four cohorts: (1) subjects with CDD (n = 17, Table 1), (**2**)  CDD families for genetic analysis. Table S2. Rare non-synonymous and synonymous variants from WES unique to probands or unaffected sibling controls. Table S3. Rates of variants from WES in CDD probands and unaffected sibling controls. Table S4. Genes represented once in the core probe set (Kang et al. 2011) and used for expression analysis. Table S5. Median expression values (Log2-transformed signal intensity) for CDD candidate genes by time period and brain region. Table S6. Difference in median expression values (Log2-transformed signal intensity) between non-neocortical and neocortical regions for gene sets by time period. Table S7. Pearson correlation coefficients for all pairwise combinations of CDD candidate genes. Table S8. Clinical characteristics of subjects studied by neuroimaging. Table S9. Features of CDD, LFASD, HFASD, and TD cohorts for neuroimaging analysis. Table S10. List of brain regions where TD:discovery exhibits significant faces > houses activation. Table S11. Mean % signal change (faces > houses) for each cohort in Fig. 4b. Table S12. Mean % signal change (faces > houses) for each cohort in Figure S2. Table S13. List of brain regions where CDD exhibits significant faces > houses activation. Table S14. Mean % signal change (faces > houses) for each cohort in Fig. 5b. Table S15. Clinical characteristics of subjects studied by eye tracking. Table S16. Features of CDD, LFASD, HFASD, and TD cohorts in eye-tracking analysis. Table S17. Whole-exome sequencing quality metrics. Table S18. Features of SSC probands with and without regression by IQ and autism severity. (XLSX 364 kb)
Genes (89): ADAMTS18, AGRN, ALAS2, ALG13, APOOL, ARSF, ASTL, ASTN2, ATF6B, ATP7A, BBS9, BCOR, BEX2, BRIP1, CACNA1F, CHERP, CNGA2, CSMD2, CT47B1, DAP3, DCX, DGLUCY, DNAJB14, DNMT3B, DOCK4, DYNLT2B, ENOX2, FAM50A, FNBP4, FOXO3, GATA1, GPR50, GRPR, GTF3C4, HDAC6, INTS6L, KATNIP, KDM5C, LANCL3, LPIN3, MAGED2, MAP7D3, MAP9, MECP2, MED14, MPHOSPH8, MTMR8, MUC4, NAV2, NHSL2, NKRF, NOP9, NPR2, NPTXR, NRK, NSD1, PCDH11X, PDK3, PLXNA3, PRKCSH, PRMT8, RAB40A, RAD51C, RADX, REPS2, SAGE1, SHANK3, SIX1, SLC7A8, SPANXN2, SRPK3, SSX2, STARD8, STMN2, SUPT20HL2, TASL, TBC1D8B, TRRAP, USF3, USP26, USP27X, USP34, USP9X, VSIG1, WNK3, ZCCHC18, ZNF157, ZNF236, ZXDA

Column: 13229_2017_133_MOESM2_ESM.xlsx-Table_S4-Unnamed_1
Genes (39): ADAMTS18, ALAS2, ARSF, BBS5, BBS9, BCOR, BEX2, BRIP1, CLUL1, CNGA2, DCX, DNMT3B, DYNLT2B, ENOX2, FAM50A, GATA1, MTMR8, NAV2, NKRF, NOP9, NRK, NSD1, OGDHL, PDK3, PRKCSH, RAD51C, RADX, SAGE1, SRPK3, STARD8, TBC1D8B, TRRAP, TUBGCP5, USP26, USP9X, USP9Y, VSIG1, ZNF236, ZXDA

Column: 13229_2017_133_MOESM2_ESM.xlsx-Table_S4-Unnamed_2
Genes (15): CACNA1F, DGLUCY, DOCK4, FNBP4, GRPR, HDAC6, INTS6L, KDM5C, LANCL3, MAGED2, MECP2, PCDH11X, SLC7A8, TASL, WNK3

Column: 13229_2017_133_MOESM2_ESM.xlsx-Table_S4-Unnamed_3
Genes (17): APOOL, ASTN2, CHERP, CSMD2, DNAJB14, GPR50, GTF3C4, INTS6L, MED14, MPHOSPH8, MUC4, NPR2, NPTXR, PLXNA3, PRMT8, STMN2, USP34

Column: 13229_2017_133_MOESM2_ESM.xlsx-Table_S4-Unnamed_4
Genes (8): ASTL, ATP7A, FOXO3, MAP9, PLXNA3, RAB40A, SIX1, ZNF157

Column: 13229_2017_133_MOESM2_ESM.xlsx-Table_S4-Unnamed_5
Genes (123): ABTB1, ADAMTS9, AHI1, ALDH5A1, ANKRD11, ANKRD17, ANP32A, ANTXR2, ARMC3, ASB14, ATP10A, ATP2B4, CACNA1G, CCNJL, CHD2, CHRND, CIBAR2, CISH, COL27A1, CSF2RB, CSMD2, CTNNB1, DARS2, DENND4A, DEPDC7, DLGAP2, DLX3, DNAJB5, DNAJB9, DST, ECE2, EGFR, EHD2, EIF4A1, EIF4G1, EIF4G2, ELAPOR1, ENPP2, ENTR1, FAM177B, FAP, FAT1, FGD3, FGFBP1, FLII, FRMD3, GAPVD1, GLI4, GLRA2, GPBP1, HADHA, IKBIP, IL27RA, INTS10, INTS7, IREB2, ITGAV, ITM2C, JAK1, KCNJ15, KDM5B, KIF21A, KLHL28, KMT5B, KYAT3, LAMA2, LAMA3, LAMB2, LAMC1, MARK3, MCF2L2, MICAL2, MNS1, MOV10, MRGPRX1, MTR, MUC17, MYORG, NAV2, NCOR2, NLRC4, NUAK1, NUP133, PCDH15, PDIA2, PDIA4, PGM2, PPM1A, PTK7, PTPRZ1, RAI1, RGL1, RHOT2, RIC8B, RIMS1, RNPEPL1, RYR1, SDHA, SEMA5A, SIN3A, SLC39A12, SLCO1C1, SNAP91, SORBS1, SPATA13, SPEG, SPEN, SUCLG2, SWAP70, SYNE1, TBCK, TCF3, TRIP12, TRPM6, TSC2, TTN, UBB, UIMC1, VNN1, YTHDC2, ZNF213, ZNF530, ZRANB3

Column: 13229_2017_133_MOESM2_ESM.xlsx-Table_S4-Unnamed_6
Genes (37): ACLY, ADAMTS9, APLF, BSPRY, CCDC13, CDC34, CDH13, CELSR3, DGCR8, EIF4A1, EP300, EP400, ESYT3, EXT1, FAM194C, ISLR2, KIAA0319, KLRD1, LMO7, MRGPRX1, NIBAN2, NOD1, NOD2, OPN1LW, OR52N5, PIGN, PIKFYVE, PKD1, PTMS, PTPN14, SASS6, SAXO1, SLC22A23, SLC6A8, SLITRK5, VPS41, ZBED2

Column: 13229_2017_133_MOESM2_ESM.xlsx-Table_S4-Unnamed_7
Genes (132): AASS, ADAM18, ADGRB3, ADGRE1, ADGRV1, AHNAK2, ALDH18A1, ALS2, AMY2B, ANKFN1, ANKRD13D, ANO5, AP1S2, ARHGAP5, ATP10D, ATP1B1, BCL11A, BIRC6, CBX4, CC2D1A, CCL5, CCR7, CCT4, CDC42BPB, CEP135, CIT, CMPK2, CNOT1, CNOT6, CTNNAL1, DCAF4L2, DIP2A, DNAH11, DNAH5, DPYSL3, DUSP14, EFCAB5, ELOVL1, EPHA1, FAT2, FOXQ1, GALNT17, GIMAP8, GLRA2, GOLGA5, GON4L, H2AZ2, HPF1, HTATIP2, IDO2, IFI44L, IFIH1, ITPRID1, KATNAL2, KCNC1, KDM6B, KIAA0586, KLHL14, KMT5B, KRABD3, LARP4B, LIPT1, LRP1, LZTR1, MACC1, MAP4K1, MAPK13, MAPK8IP3, MCOLN3, MED13L, MTHFS, MTUS1, MUC4, MYH10, MYO7B, NECAB3, NIBAN2, NIN, NUB1, OR10Z1, OR2K2, OR5M9, ORC4, PCOLCE, PDGFD, PEX5L, PHF2, POM121, PPM1B, PRKCA, PTPN11, RBM27, SCN3A, SETBP1, SGSM3, SIN3B, SLC16A10, SLC17A3, SLC25A39, SLC26A7, SLC6A13, SLITRK5, SMC3, SMG6, SNRK, SNX5, SORCS1, SOX6, SPAG17, SPMIP8, SRCAP, SRF, STK11, STK36, SYNGAP1, TBC1D2, TBC1D23, TBC1D2B, TET2, TRIM17, TRPV5, UBE4A, UPF3A, UTP20, VPS4A, WDFY3, WDR64, WHR1, WNT7B, ZBTB40, ZMAT5, ZNF445

Column: 13229_2017_133_MOESM2_ESM.xlsx-Table_S4-Unnamed_8
Genes (52): ACTL7B, ADNP2, AFF4, ANKZF1, AQR, ARHGAP10, ATP1A2, ATP2C2, BIRC6, BRD9, CDHR3, CELA1, CNOT2, CYP1A2, E2F7, EYS, IL1R2, JARID2, KCNH3, KRT34, LDLR, LRRIQ1, MAML2, MAN2C1, MTMR6, NALCN, NCAPG2, PBLD, POGZ, PRSS55, PSG7, RAB6B, ROBO1, RPRD1A, RPS6KB2, SMARCC2, SRSF6, TCF4, THBS3, TJP3, TPR, TRPC5, UBR3, UBXN7, UNC13B, USH2A, USP18, VPS13B, ZBED4, ZBED8L, ZMIZ1, ZNF337

Column: 13229_2017_133_MOESM2_ESM.xlsx-Table_S4-Unnamed_9
Genes (1523): A2M, A2ML1, AADACL2, AASS, ABCA1, ABCA13, ABCA2, ABCA7, ABCA8, ABCB6, ABCB9, ABCC4, ABCC5, ABCG1, ABCG2, ABHD12, ABI2, ABI3BP, ABL1, ABL2, ABR, ABTB1, ACACB, ACAD10, ACE, ACHE, ACOX2, ACP2, ACP7, ACRBP, ACSM5, ACTN4, ACTR6, ADAM18, ADAM33, ADAMTS10, ADAMTS7, ADAMTS9, ADAP1, ADCY5, ADCY9, ADD3, ADGRB1, ADGRB3, ADGRE1, ADGRG4, ADGRG5, ADGRL2, ADGRV1, ADNP, AEBP2, AFG2A, AFM, AFP, AGAP1, AGAP2, AGK, AGT, AGTRAP, AHDC1, AHI1, AHNAK, AHNAK2, AK1, AKAP1, AKAP4, AKAP9, AKNA, AKR1B15, AKR1C2, AKR1D1, AKT2, ALDH18A1, ALDH1L1, ALDH3A1, ALDH5A1, ALMS1, ALS2, AMBP, AMBRA1, AMOTL1, AMPD2, AMY2B, ANGPT2, ANGPTL4, ANK2, ANK3, ANKFN1, ANKK1, ANKRD11, ANKRD17, ANKRD23, ANO3, ANO5, ANP32D, ANTXR2, AOC3, AP1S2, AP2S1, AP3B2, AP3D1, APAF1, APBA1, APBB1, APC2, APCDD1L, APEX2, APOA5, APOB, APOL4, ARHGAP21, ARHGAP30, ARHGAP45, ARHGAP5, ARHGEF10L, ARHGEF11, ARHGEF16, ARHGEF3, ARHGEF4, ARID1B, ARMC3, ARVCF, ARX, ASAH2, ASB11, ASB14, ASH1L, ASL, ASPM, ATAD5, ATG2B, ATIC, ATP10A, ATP10D, ATP11C, ATP1A1, ATP1A4, ATP1B1, ATP2A1, ATP2B2, ATP2B4, ATP4A, ATP6V1A, ATP8B2, B4GALNT1, B9D1, BAIAP2L1, BAZ1A, BAZ2B, BCCIP, BCHE, BCL11A, BCL2L14, BCORL1, BEST3, BIRC6, BLK, BLTP2, BMP1, BMP15, BNC1, BNIP1, BRCA1, BRD1, BRD3, BRF1, BRF2, BRPF1, BRWD1, BST2, BTAF1, BTBD2, BTBD9, BTN1A1, C10orf90, C11orf24, C20orf96, C2CD3, C2orf42, CA3, CABP7, CACNA1D, CACNA1E, CACNA1G, CACNA1H, CACNA1S, CACNA2D1, CACNA2D3, CAD, CALHM3, CAMK2A, CAMSAP1, CAP2, CAPN10, CAPN12, CAPRIN2, CARS1, CARS2, CASK, CASP1, CASP8AP2, CAT, CATSPERG, CBL, CBX4, CC2D1A, CCAR2, CCDC120, CCDC126, CCDC14, CCDC158, CCDC22, CCDC27, CCDC28B, CCDC87, CCDC88C, CCHCR1, CCL5, CCNB1, CCNB3, CCNJL, CCPG1, CCR7, CCT4, CCT6B, CD151, CD59, CD72, CDAN1, CDC23, CDC34, CDC42BPB, CDH13, CDH24, CDH5, CDHR2, CDK13, CDK18, CDK19, CEBPG, CENATAC, CENPI, CEP135, CEP162, CEP192, CEP350, CERT1, CES2, CFAP410, CGGBP1, CGNL1, CHD1, CHD2, CHD3, CHD4, CHGA, CHMP1A, CHRNB1, CHRND, CHRNG, CHST2, CHSY1, CIBAR2, CIC, CIMIP6, CISH, CIT, CLASP1, CLCA2, CLCN7, CLCNKB, CLIP2, CMAS, CMPK2, CNGB1, CNOT1, CNOT3, CNOT4, CNOT6, CNP, CNPY2, CNST, CNTN6, CNTNAP4, COBL, COL12A1, COL20A1, COL23A1, COL25A1, COL27A1, COL5A3, COLEC12, COP1, CPA4, CPAMD8, CPD, CPT1C, CPXM1, CPZ, CR1, CREBBP, CREBL2, CRHR1, CROCC, CRTC3, CRY2, CSAD, CSDE1, CSF2RB, CSMD1, CSMD2, CSNK2A1, CSTA, CSTF2T, CTCF, CTNNA3, CTNNB1, CTTNBP2, CUBN, CUL3, CUL5, CUL7, CUL9, CYP27C1, CYP3A43, CYP4F12, CYP4F3, CYP4Z1, DAP3, DAPK1, DARS2, DBR1, DCAF11, DCAF12L1, DCAF4L2, DCAF5, DCDC1, DCLK1, DCUN1D3, DDB1, DDR2, DDX20, DDX23, DDX3X, DDX50, DDX60, DENND4A, DENND5B, DEPDC7, DHX29, DHX9, DICER1, DIP2A, DIP2C, DIS3L2, DISC1, DLC1, DLGAP2, DLL1, DLX3, DMPK, DMXL2, DNAH11, DNAH17, DNAH2, DNAH5, DNAH7, DNAH9, DNAJB11, DNAJB5, DNAJB6, DNAJB9, DNAJC13, DNASE1, DNMT3A, DOCK1, DOCK4, DOCK5, DOCK7, DOHH, DOT1L, DPP6, DPYSL2, DPYSL3, DRC2, DSCAM, DSCAML1, DSG3, DST, DUOX2, DUS1L, DUSP14, DVL3, DXO, DYNC1H1, DYRK1A, DYSF, DZIP1L, DZIP3, EBAG9, ECD, ECE1, ECE2, ECHDC3, ECM2, EDRF1, EEF1A2, EFCAB5, EFCAB6, EFNA2, EFR3B, EGFL6, EGFR, EHD2, EID1, EIF2AK3, EIF3B, EIF3G, EIF3J, EIF4A1, EIF4G1, EIF4G2, ELAPOR1, ELAVL2, ELAVL3, ELK1, ELOVL1, ELP1, EMILIN1, ENPP2, ENTR1, EP300, EP400, EPB42, EPHA1, EPHB1, EPHB2, EPHX2, EPRS1, ERBIN, ERCC6L, ERICH3, ERP44, ETFB, ETV6, EVC2, EXD2, EXTL1, EYA1, FAAH2, FABP4, FAF2, FAM120B, FAM168B, FAM177B, FAM47B, FAM8A1, FAP, FARP1, FAT1, FAT2, FBH1, FBN1, FBN3, FBXL6, FBXO10, FBXO11, FBXO30, FBXW11, FBXW9, FCAR, FCGBP, FCRL6, FDFT1, FERMT1, FEZF2, FGD3, FGFBP1, FGGY, FLII, FMOD, FNBP1L, FOXP1, FOXP3, FRAS1, FRMD3, FRYL, FSHB, FTSJ3, FYCO1, G3BP2, G6PC2, GAB3, GABRA1, GABRB2, GABRB3, GALNT17, GALNT9, GAPVD1, GAS2L2, GATA4, GBP7, GCLC, GCM2, GDF5, GDI1, GGT7, GIGYF1, GIGYF2, GIMAP8, GJA10, GLCCI1, GLI4, GLMN, GLOD4, GLRA2, GLYCTK, GNAI1, GNAO1, GNAS, GNL3, GNPDA2, GNPTG, GOLGA3, GOLGA4, GOLGA5, GON4L, GOPC, GORASP2, GPBP1, GPC5, GPCPD1, GPN1, GPR139, GPR146, GPR174, GPR179, GPR75, GPRASP1, GPRIN1, GPS1, GPSM1, GRAMD1B, GRIA1, GRIK5, GRIN2B, GRK3, GRK4, GRM6, GRM7, GSG1, GTF2IRD1, GTF3C1, GTF3C2, GUCY1A1, GYG2, GYPE, H2AC8, H2AZ2, H2BC11, H3C8, HACD3, HACE1, HADHA, HADHB, HAVCR1, HCN2, HCN4, HDAC1, HDAC9, HDGFL2, HDLBP, HECTD1, HELQ, HEPACAM, HERC1, HERC2, HEY1, HIGD2A, HIVEP3, HMGCS2, HNRNPF, HNRNPUL1, HOXD1, HPCA, HPF1, HRH2, HSD17B2, HSD3B1, HSP90AA1, HSPA4, HSPB2, HTATIP2, HTR1D, ICA1, ICE2, IDO2, IFI30, IFI44L, IFIH1, IFNA10, IFNA4, IFT172, IFT88, IGF2R, IGLL1, IGLL5, IGSF10, IGSF3, IKBIP, IKBKB, IKZF2, IL17RA, IL20RA, IL20RB, IL27RA, IL3, IL7R, ILF2, INCA1, INCENP, INPP5B, INSR, INTS10, INTS6, INTS7, IQCC, IQGAP2, IQGAP3, IREB2, ITGA2B, ITGA7, ITGA8, ITGAV, ITGB3, ITIH3, ITPR1, ITPR3, ITPRID1, ITSN2, JAK1, JAKMIP1, JPH3, JUP, KANK1, KAT2B, KATNAL2, KCNC1, KCND3, KCNH3, KCNH8, KCNJ15, KCTD20, KCTD3, KCTD6, KDM1A, KDM2A, KDM2B, KDM5B, KDM6B, KDR, KIAA0232, KIAA0586, KIF13B, KIF18A, KIF1A, KIF21A, KIFC3, KIR2DL2, KIRREL2, KIRREL3, KLB, KLF5, KLHL14, KLHL25, KLHL28, KLHL4, KLK1, KMT5B, KRABD3, KRT16, KRT38, KRT80, KRT82, KRTAP1-1, KRTAP10-5, KRTAP9-3, KYAT3, L1CAM, L1TD1, L3MBTL1, LAMA1, LAMA2, LAMA3, LAMA4, LAMB1, LAMB2, LAMB3, LAMC1, LAMC3, LAMP3, LARP4B, LCA5, LCE1B, LCN10, LETM1, LHFPL3, LIG3, LILRA1, LIMK1, LIPT1, LIX1, LLGL1, LNX1, LPIN2, LRCH4, LRP1, LRP11, LRP2, LRP6, LRPAP1, LRRC19, LRRC31, LRRC40, LRRC43, LRRCC1, LSG1, LTBP1, LTK, LTN1, LVRN, LYSMD1, LZTR1, MACC1, MADD, MAGEA8, MAGEC1, MAGEE1, MAMLD1, MAN2B1, MANBA, MANSC1, MAP2K3, MAP2K7, MAP3K10, MAP3K14, MAP3K20, MAP4, MAP4K1, MAPK13, MAPK8IP1, MAPK8IP3, MARK3, MASP1, MAST2, MBD2, MBD4, MBD5, MBNL1, MCAM, MCCC2, MCF2L2, MCM6, MCOLN3, MCTP2, MDM2, MDN1, MED12L, MED13, MED13L, MED23, MED24, MEGF11, MEMO1, METTL26, MFN1, MGAT4B, MGAT4C, MIB1, MICAL2, MICOS13, MINK1, MKI67, MKS1, MLANA, MLH1, MLPH, MMP15, MMP3, MMP8, MMRN1, MMS22L, MNS1, MOCOS, MORC3, MOV10, MPHOSPH8, MPI, MPO, MR1, MRGPRX1, MRPL50, MRPS5, MRRF, MRTFA, MSH3, MSH6, MSL2, MST1R, MTERF4, MTF2, MTHFS, MTMR2, MTMR8, MTMR9, MTOR, MTR, MTUS1, MUC17, MUC21, MUC4, MYB, MYBBP1A, MYBPC1, MYH10, MYH2, MYH3, MYH9, MYNN, MYO15A, MYO1E, MYO5A, MYO5C, MYO7B, MYO9B, MYOCD, MYORG, MYT1L, N4BP1, NAA40, NACA, NACC1, NAPRT, NAV2, NAXD, NBEA, NBEAL2, NCAPD2, NCKAP1, NCOA1, NCOR1, NCOR2, NDRG3, NDST4, NDUFA12, NDUFA13, NEB, NECAB3, NEDD9, NF1, NFASC, NFE2L3, NFIA, NFIB, NFIL3, NFKBIL1, NFXL1, NIBAN2, NID2, NIN, NINL, NLGN1, NLGN3, NLRC4, NLRP3, NLRP5, NLRP7, NLRX1, NMT1, NMT2, NOLC1, NOP53, NOS3, NOTCH1, NOTCH3, NPFFR2, NR2F1, NR3C2, NR4A2, NRAP, NRSN2, NRXN1, NSUN6, NSUN7, NTN1, NTN5, NTNG1, NTRK2, NUAK1, NUB1, NUDCD1, NUMA1, NUP133, NUP210, NUP214, OBSCN, OLFM3, ONECUT1, OPLAH, OPRL1, OR10Z1, OR11L1, OR1D2, OR1S1, OR2B11, OR2F2, OR2K2, OR4C11, OR4C16, OR4E2, OR4S1, OR52E6, OR52M1, OR5AC2, OR5M8, OR5M9, OR6C3, OR6V1, ORC4, OSBPL8, P2RX5, P2RY11, PACS2, PAEP, PAFAH1B2, PAK6, PAOX, PAPOLA, PARD3B, PAX5, PBRM1, PBX4, PC, PCDH1, PCDH15, PCDH7, PCDHB16, PCDHB4, PCDHB9, PCM1, PCNT, PCNX1, PCOLCE, PCSK2, PCTP, PDCD11, PDE6C, PDGFD, PDGFRB, PDIA2, PDIA4, PDK2, PDLIM1, PDS5A, PDSS2, PDZD2, PELI1, PEPD, PER2, PEX5L, PFKFB2, PFKL, PFKM, PGAP6, PGCKA1, PGM2, PGRMC1, PHF19, PHF2, PHF21A, PHF3, PHF7, PHIP, PIAS4, PIK3C2A, PIK3R2, PIKFYVE, PITPNM3, PITX1, PIWIL4, PKHD1, PKN1, PLCD4, PLCG2, PLD4, PLD5, PLEKHA4, PLEKHG2, PLEKHO1, PLOD2, PLOD3, PLXDC1, PLXNB1, PLXNB3, PM20D1, PMS1, PNPLA7, POGLUT1, POGZ, POLA2, POLD1, POLQ, POLRMT, POM121, POU3F4, PPARGC1B, PPFIA1, PPIP5K2, PPM1A, PPM1B, PPM1D, PPP1R3A, PPP2R1B, PPP2R5D, PPP5C, PPP6R2, PPRC1, PRAMEF1, PRB4, PRCP, PRDM15, PRDM7, PRG4, PRKCA, PRKD1, PRKDC, PRMT8, PROKR2, PROS1, PRPF18, PRPF8, PRPS1L1, PRPSAP2, PRSS38, PSD4, PSEN1, PSMC4, PSMC5, PSMD12, PSMD8, PSME4, PTEN, PTGES, PTGFRN, PTGR1, PTK7, PTPN11, PTPN13, PTPN7, PTPRF, PTPRK, PTPRM, PTPRZ1, PUS7, PXDNL, PYHIN1, QTRT2, RAB2A, RAB43, RAD21L1, RAD51, RAI1, RAN, RANBP17, RANBP2, RAPGEF4, RARA, RASAL3, RBM27, RBM3, RBM8A, RBMS3, RCBTB1, RCOR2, RDH8, RELN, RETN, RETREG2, REXO1, RFC5, RFWD3, RFX2, RFX7, RFX8, RGL1, RGMA, RGN, RGS22, RHOT2, RHPN2, RIC1, RIC8A, RIC8B, RICTOR, RIGI, RIMS1, RIMS2, RIN2, RNASE11, RNF123, RNF146, RNF25, RNF38, RNPEPL1, RO60, ROBO4, RORB, ROS1, RP1L1, RP2, RPAP1, RPF1, RPH3A, RPS6KA1, RPS6KA3, RPTOR, RRAGC, RRP8, RUFY2, RUNDC1, RUNDC3B, RUVBL1, RYR1, RYR2, RYR3, S100G, SACK1C, SACS, SAGE1, SASH1, SAXO6, SBF1, SBF2, SCAMP2, SCARB2, SCN11A, SCN1A, SCN2A, SCN3A, SCN4A, SCN5A, SCNN1D, SCP2, SCUBE1, SCUBE2, SDC3, SDHA, SDK1, SDK2, SEC14L5, SEC16B, SEC24A, SEC24D, SECTM1, SELENOI, SEMA4C, SEMA4G, SEMA5A, SESN2, SETBP1, SETD2, SETD5, SETX, SF1, SF3B1, SFPQ, SGSM3, SH2B1, SH2D3C, SHANK2, SHPRH, SIK1, SIK3, SIN3A, SIN3B, SKA3, SKIL, SLC12A4, SLC12A9, SLC16A10, SLC16A5, SLC17A1, SLC17A3, SLC22A11, SLC22A24, SLC22A6, SLC22A9, SLC23A1, SLC25A29, SLC25A39, SLC25A43, SLC26A5, SLC26A7, SLC2A10, SLC2A9, SLC30A5, SLC33A2, SLC35E1, SLC35H1, SLC38A3, SLC39A12, SLC41A3, SLC4A2, SLC4A4, SLC5A1, SLC67A1, SLC6A1, SLC6A13, SLC6A8, SLC7A7, SLC9A3, SLCO1C1, SLFN5, SLITRK5, SLITRK6, SLX4, SMAD4, SMAP2, SMC3, SMC6, SMG6, SMG7, SMYD1, SNAP91, SNAPC3, SNAPC5, SND1, SNRK, SNX19, SNX5, SON, SORBS1, SORCS1, SOX10, SOX6, SP110, SP3, SP7, SPAG17, SPAG9, SPAST, SPATA13, SPECC1L, SPEG, SPEN, SPG11, SPINK5, SPMIP8, SPRR1A, SPTAN1, SPTBN1, SRBD1, SRCAP, SRD5A2, SRF, SRGAP3, SRPRA, SRRM2, SSRP1, ST14, ST3GAL3, STAG3, STAM, STARD10, STARD4, STAT1, STIL, STK11, STK31, STK36, STT3A, STUB1, SUCLG2, SUFU, SULF2, SUPT16H, SV2A, SV2B, SWAP70, SYMPK, SYNE1, SYNGAP1, SYNRG, SYT14, SYT7, TACO1, TAF6, TAF9, TANK, TAOK3, TAS2R10, TAS2R3, TATDN2, TBC1D2, TBC1D22B, TBC1D23, TBC1D2B, TBC1D8B, TBCB, TBCK, TBL1XR1, TBR1, TBX22, TCERG1L, TCF3, TCF7L1, TCF7L2, TCHH, TDP1, TDRD10, TECRL, TECTA, TEKT1, TENT2, TERF2, TET1, TET2, TFEB, TGM3, TH, THAP5, THBS3, THRAP3, THSD4, TIAL1, TIFA, TIMCC, TIPIN, TKTL2, TLE3, TLE4, TLK2, TLR10, TLR8, TMC4, TMEM120A, TMEM214, TMEM39B, TMEM41A, TMEM62, TMEM94, TMF1, TMPRSS11D, TMPRSS2, TMPRSS6, TNFRSF8, TNIK, TNKS, TNPO3, TNRC6B, TOP1MT, TOP3B, TPK1, TPR, TPST1, TPTE, TRAK1, TRAK2, TRAPPC10, TRAPPC9, TRDMT1, TREH, TRIM17, TRIM46, TRIM55, TRIO, TRIP12, TRMO, TROAP, TRPM1, TRPM3, TRPM5, TRPM6, TRPM7, TRPV4, TRPV5, TRRAP, TSC2, TSNARE1, TSPAN17, TSPAN4, TSR2, TSSK2, TTC17, TTLL2, TTLL5, TTN, TUBA1A, TUBGCP4, TUBGCP5, TULP4, TUSC1, TUSC2, TXNDC5, TXNRD1, UBAP2L, UBB, UBE3A, UBE3C, UBE4A, UBQLN3, UBR3, UBR4, UBR5, UBXN2A, UBXN6, UCMA, UGGT1, UIMC1, UNC45B, UNC80, UPF3A, UPF3B, UQCRC2, USH2A, USP15, USP24, USP29, USP30, USP34, USP45, USP46, USP7, USP9X, UTP20, VAV3, VCP, VNN1, VPS13A, VPS13D, VPS18, VPS25, VPS39, VPS4A, VSIG4, VWCE, WAC, WDFY3, WDR26, WDR33, WDR37, WDR4, WDR45, WDR55, WDR87, WHR1, WNT7B, WNT9A, XIRP1, XPNPEP2, XRN2, XYLT2, YIPF5, YTHDC1, YTHDC2, ZAN, ZBED8, ZBTB40, ZBTB41, ZBTB49, ZC3H11A, ZC3H3, ZDHHC22, ZEB2, ZFHX3, ZFP2, ZFP64, ZFPM2, ZFYVE26, ZFYVE9, ZHX3, ZMAT5, ZMIZ2, ZMYND11, ZMYND8, ZNF213, ZNF219, ZNF253, ZNF335, ZNF33A, ZNF366, ZNF382, ZNF397, ZNF407, ZNF419, ZNF420, ZNF44, ZNF445, ZNF454, ZNF460, ZNF462, ZNF490, ZNF493, ZNF530, ZNF532, ZNF555, ZNF574, ZNF598, ZNF614, ZNF644, ZNF665, ZNF681, ZNF77, ZNF786, ZNF799, ZNF804A, ZNF804B, ZNF862, ZRANB3, ZSCAN4, ZSWIM2, ZWILCH, ZYX

Column: 13229_2017_133_MOESM2_ESM.xlsx-Table_S4-Unnamed_10
Genes (502): A2ML1, AAGAB, ABCB1, ACKR1, ACLY, ACSS1, ACTG1, ACTL7B, ADAM19, ADAMDEC1, ADAMTS13, ADAMTS18, ADAMTS9, ADAT1, ADCY10, ADGRB2, ADGRF3, ADGRF5, ADNP2, ADSL, AFAP1L2, AFF4, AGL, AHI1, AHNAK2, AK5, AKR1C2, ALK, ALPP, AMOTL1, ANGEL2, ANK3, ANKRD17, ANKRD35, ANKZF1, APBA1, APCDD1, APCS, APLF, APOB, AQP7, AQR, ARHGAP10, ARHGAP15, ARHGAP28, ARHGEF17, ARMC9, ARNT, ATG2B, ATP2C2, ATP5PO, BAAT, BCL2L11, BCL9L, BCLAF1, BICC1, BIRC6, BNIPL, BRCA1, BRD9, BSPRY, BTBD2, BTNL9, C12orf57, C3orf38, CA2, CACNA1A, CACNA1G, CACNA2D2, CAD, CAPN5, CAPS, CASKIN2, CCDC13, CCDC198, CCNJL, CCR3, CDC34, CDH13, CDH2, CDHR3, CDHR5, CDKL3, CDON, CELA1, CELSR2, CELSR3, CHD1, CHD4, CHSY3, CIPC, CLEC4A, CLEC7A, CNOT2, COG4, COL27A1, COL4A4, COPZ1, CPLANE1, CPLX3, CRAMP1, CSMD2, CSMD3, CSRNP3, CTNNB1, CTNS, CTSH, CXCR6, CYP1A2, CYP4A22, CYP4F12, DAXX, DBNL, DCTN4, DDI2, DDIT3, DDX24, DEAF1, DENND4B, DET1, DGCR8, DLK1, DMC1, DMD, DNAH11, DNAH2, DNAH5, DNAH9, DNAJC6, DOCK2, DOK3, DPP4, DRD3, DSCAML1, DTNA, DTNBP1, DXO, E2F7, EAF2, ECSIT, EDRF1, EGR3, EIF3G, EIF4A1, EIF5A2, EMILIN2, EP300, EP400, EPHB6, ERBB4, ERGIC1, ESRP1, ESRRB, ESYT3, EXT1, EYS, EZR, FAF2, FAM194C, FANCA, FAT4, FBN1, FBN3, FBXL14, FMO3, FOXJ2, GAD1, GALC, GALM, GALNT17, GBP6, GFRAL, GJB3, GLI3, GLRB, GMFG, GNA11, GNS, GON4L, GPC5, GPD1, GPR108, GREB1L, GRHL3, GRIK5, GRWD1, GSDMB, GYS2, H4C5, HCN2, HDAC2, HDHD2, HDLBP, HERC2, HGS, HIF3A, HLTF, HRH1, HSPA1L, HSPA6, HUWE1, IDUA, IFT70A, IGSF10, IKBKE, IL1R2, IL1RAP, INO80, INSR, ISLR2, ITGA11, ITGA2, ITGA3, ITGAX, JAG1, JARID2, JMJD8, KCNH3, KCNQ2, KCNU1, KDR, KIAA0319, KIAA1217, KIF14, KLHL17, KLHL32, KLRD1, KNTC1, KRT10, KRT34, KRTAP1-1, KRTAP10-5, LDLR, LILRA1, LIN54, LIPE, LMNB2, LMO7, LPCAT4, LRP1, LRRC8B, LRRIQ1, LUZP1, MAML2, MAN2B1, MAN2C1, MAP3K5, MARK2, MED20, MED26, MKI67, MLLT1, MMP15, MMS19, MPHOSPH6, MRGPRX1, MRI1, MRPL50, MRPS31, MTA3, MTHFD1, MTMR6, MUC17, MUC4, MUS81, MYH11, MYLK3, MYO10, MYO1D, MYO5A, MYO5B, MYO7B, MYOM3, NAA25, NAGLU, NALCN, NAV2, NAV3, NBEAL2, NCAPG, NCAPG2, NCKAP1L, NCOA1, NCOR2, NDST4, NEK4, NFRKB, NFYA, NHERF1, NIBAN2, NLRP11, NOD1, NOD2, NOTCH1, NR2E3, NUP133, OBSCN, OPN1LW, OR13H1, OR1D2, OR2D2, OR2G3, OR52N5, OR5AR1, OR6N2, OR9G4, OXCT1, P2RX1, P3H1, PAH, PAM, PAPPA, PAQR4, PARP10, PASD1, PATE2, PBLD, PCDH15, PCDHB9, PCNT, PCSK9, PDE4B, PDE4C, PGD, PGM3, PIGN, PIKFYVE, PKD1, PKD1L3, PKNOX2, PLCB4, PLCD1, PLOD3, PNLIPRP2, PODXL2, POGZ, POLD2, POLR2A, POLR3B, POPDC2, POU3F1, PPP1R15A, PRDX3, PRIM1, PRKCA, PRKCE, PROM1, PRR22, PRSS55, PRX, PSG7, PSMA8, PTMS, PTPN14, PTPRF, PTPRN2, PTPRR, PTPRS, PXDNL, RAB25, RAB2A, RAB6B, RAD52, RANBP9, RAPGEF5, RASSF1, RBPJL, RCL1, RIPOR3, RNF20, RNF208, RNF6, ROBO1, ROCK1, RPRD1A, RPS6KB2, RSBN1L, RTN4, RYR1, SAFB, SASS6, SAXO1, SCHIP1, SCYL1, SEC22C, SEC24D, SERTAD2, SESN2, SESN3, SEZ6L2, SH2B1, SH3TC2, SIDT2, SIK3, SIM2, SKIL, SLC17A6, SLC22A23, SLC22A6, SLC22A9, SLC23A1, SLC24A1, SLC33A1, SLC35H1, SLC40A1, SLC44A2, SLC5A8, SLC6A8, SLC8A3, SLC9A1, SLITRK5, SMARCC2, SMPD1, SORCS1, SPEG, SPX, SREBF2, SRRM2, SRSF6, STXBP2, SVIL, SYK, SYNE1, SYNGAP1, SYPL2, SYT8, TAF6L, TAPBPL, TBX22, TCERG1L, TCF4, TDRD6, TET2, TG, THBS3, THG1L, THNSL2, TJP2, TJP3, TLR1, TM9SF2, TMC7, TMEM87A, TNIK, TNIP3, TNKS, TNRC6C, TNS1, TOP1MT, TPR, TPSD1, TRAPPC8, TRIM23, TRPC5, TRPM6, TSEN2, TSHZ1, TSPO, TTC28, TTC39A, TTN, TUBAL3, TUBG1, UAP1L1, UBR3, UBXN7, UNC13B, UPK1A, URGCP, USH2A, USO1, USP18, USP9X, UTRN, VCAN, VPS13B, VPS41, VWF, WNT5A, XRCC3, YME1L1, YWHAB, ZBED2, ZBED4, ZBED8L, ZER1, ZFC3H1, ZFYVE9, ZMIZ1, ZNF148, ZNF214, ZNF337, ZNF420, ZNF423, ZNF536, ZNF569, ZNF620, ZNF707, ZNF709, ZNF804A, ZPBP, ZZEF1
